Paper: PMC10523636
Source: Rummagene, which extracts columns of genes from supplementary tables. Genes are given as human symbols even where the study used another organism, and not in the table's order.

Column: 41232_2023_296_MOESM5_ESM.xlsx-Sheet1-SYMBOL
Caption: Additional file 5. List of genes highly expressed
Genes (43): DHRS1 FETUB HRG PAPSS2 CD36 SLC6A12 ARG2 ASL XDH NQO1 IL1R1 JUP IGF1 CYP4F2 GAD1 AOX1 PTGES PEMT GCH1 CYFIP2 CDA COMT F10 ABCD2 PDK4 EPHA2 CYP2J2 ENPEP MPP2 FABP1 HMOX1 CYP2E1 MBL2 ELOVL5 BLVRB LCAT ALDH9A1 MAN1A1 ESR1 DDAH2 BCAR1 TDO2 TPST1
